Source: Rummagene, which extracts columns of genes from supplementary tables. Genes are given as human symbols even where the study used another organism, and not in the table's order.

Genes (5): ANGPTL3, APOB, MTTP, PCSK9, SAR1B
Column: 12944_2018_Article_680.nxml--gene_chr

Paper: PMC5853080
